Paper: PMC11961323
Source: Rummagene, which extracts columns of genes from supplementary tables. Genes are given as human symbols even where the study used another organism, and not in the table's order.

Column: v1.xml-Table_1-Enzyme
Genes (13): CYP2C8, CYP3A4, CYP2C9, CYP1A2, CYP2A6, UGT2B7, UGT1A1, CYP2D6, CYP2E1, CYP2C19, ABCB1, UGT1A4, CYP2B6
